Paper: PMC6395697
Gene lists read by software from the paper's tables and supplementary files (Rummagene). Names were converted to human gene symbols, whatever the organism studied; row order is not kept.

Column: 12276_2019_215_MOESM12_ESM.xlsx-miRNA_vs_mRNA-Gene
Caption: 28 miRNAs were expressed in at least 50% of samples (Fig. 5a, Supplementary Table **S6**)  Supplementary Table S6
Genes (222): TUBB6, MAPKAPK2, KCMF1, SLC7A1, RHOBTB1, DORIP1, AP3M2, WTAP, PRKAR1A, DAB2IP, TIRAP, GNPTAB, BCL9L, MISO1, PTGER4, DHFR2, MAP3K3, ZDHHC5, MYH10, FOXO1, EIF5A2, DENND11, CLDN11, FSTL1, SH3PXD2A, GRB10, ZNF148, DIP2B, LSM14A, MAP2K7, BTF3L4, CLIC4, APBB2, SETD7, UFD1, KRAS, DHRS4L2, SPTLC2, PANK3, PYCR1, AFTPH, SLFN5, LRP12, TOR1B, ANKRD22, WDR1, RALY, FUBP3, DAB2, SIPA1L3, BRD2, ELAVL1, PHF20L1, KLF10, SAMD4B, GLIS3, THBS1, SEMA4D, SCLT1, PPP2CB, ABCD3, FNBP1, TMEM198, IL4R, CNNM3, SLC25A36, AFAP1, THSD7B, RAB11FIP2, MS4A1, EIF4EBP2, TRAF3, UBE2A, ARHGAP19, SLC22A5, C1orf198, CLASP2, LPGAT1, NFE2L1, WASF1, FRMD6, DVL3, FAM168B, PTPRT, COL1A2, TCTA, ARHGEF17, E2F3, TPM3, RIMS3, GNAQ, RAB5IF, ARHGAP24, LRRC1, PCSK7, NLGN2, NIN, MTF1, ZNF592, SPARC, MYF5, UACA, NOVA1, UVRAG, TSPYL5, ZNF567, NR2E1, GPM6B, ZNF319, TTC23, CAMK2G, CNN3, UBE2E1, PGPEP1, EDEM1, MTMR3, MSC, REXO1, SLC25A17, SPSB1, RGS2, UBE3A, CPD, CTNND1, EIF5B, SKP1, ASXL1, TXNRD1, PCNX1, RPS6KA3, ADARB1, PTPDC1, ZNF280B, AMMECR1, SH3BGRL2, STK40, ATP2B1, MBOAT2, NEDD9, HBEGF, TRPM3, RNF169, MTMR2, MEX3A, COL1A1, RNF121, SATB1, ZHX1, ASXL2, WNK3, SLC25A24, KCNJ6, ILRUN, SEMA4C, KBTBD8, ARF3, CEP350, PRKAB2, MPZL1, DIP2C, PCDHB4, STOX2, C8orf33, TTYH2, KCNK1, MIGA2, ABAT, ZNF471, TP53I11, MBP, PAPSS1, ABCA1, CHST1, KIAA1143, PIK3IP1, FAM234B, PALM2AKAP2, FGF2, MAPRE2, GAN, MEGF6, PDIK1L, RETREG3, MRAS, PARN, SLC39A14, WDFY3, PURG, KCTD15, RNF4, ANK3, ACBD5, DUSP6, FLNB, PLCB4, MED9, MYO1C, NEK7, BTRC, CALU, PBRM1, CDC42EP3, NECAP1, ZNF687, USP37, KLC2, ZC3H14, RAB22A, PPP1CB, NR4A3, SSR3, SLC35B4, NCOR1, SAMD5, FN1, EXOC4, SH2B1, MAP7D1, SSTR1, ZBED4, DTNA, NEDD4L

Column: 12276_2019_215_MOESM10_ESM.xlsx-Correlation-Gene
Caption: expression of the matched genes (P < 0.05, 20 negative, 1 positive, Supplementary Table **S4**)  Supplementary Table S4
Genes (192): CFAP418, KLF12, ZNF827, EML1, BMPER, STK24, TARS1, OSBPL6, CRTC3, SMAD4, NDRG1, CTTN, RPA2, SLC25A30, PTPN4, PREX1, TBC1D14, OAZ2, TBX2, MASP1, SERPINA1, SIPA1L3, EHMT1, ZC3H18, TCEA3, TXNDC11, RNF126, BAIAP2, DCAKD, ROR1, UMPS, MGAT1, SPON1, SSH1, ALPK1, TGM3, CARHSP1, ZNF527, EPAS1, B4GALT5, TSPAN9, SPIRE2, JCAD, DET1, GMDS, TM6SF2, PTPRF, LAMB2, RFX3, HCN4, TMEM181, STX8, UNC93B1, WDFY1, TMTC2, NT5DC3, CLXN, NFATC1, MKLN1, SECISBP2, NRIP1, ATG7, RORA, TPD52L2, PAPSS1, CACNB2, PPP2R5A, DEK, ACO1, ENOX1, PDGFC, SQLE, GPC6, RPL31, MBOAT2, KIAA1671, CPNE2, SLC7A7, AUTS2, RERE, GAS6, XAF1, MYBPH, KLHL8, MBP, PVR, CUX1, SYNE2, CCPG1, FBXO3, SASH1, PPP3R1, MAP3K5, DIXDC1, UBQLN1, STX16, NAP1L4, KIF5B, SULF2, IRAK2, CALM2, CPPED1, UBE2T, PBX1, UGP2, CHMP6, MACF1, WWOX, TSHZ3, KIF6, FBXO25, LTBP1, AHCYL2, EBF1, STX18, MAP4, H2AZ2, PLCB4, ATXN1, PTPRE, AKAP10, SLC66A1, ATP9B, JAG1, DEPDC5, SYCE1L, NFATC3, LRIG3, AMOTL1, IL1R1, SLC38A6, RPIA, SMURF1, GOLM1, BCL2, EBF2, GRB10, PACS1, SRPK2, TBC1D22A, UTRN, MAF, UXS1, MYO1C, CHD6, ZNHIT3, NAV2, ATP5PF, ABCC1, DHFR2, COL24A1, TIMP3, DAB2IP, FRYL, PRG2, SNTA1, TWIST2, GOLPH3, MYO10, KRT10, ANKRD11, NRG1, TAF3, POLR3B, SIK3, RFX2, MFAP5, NR2F2, NOMO3, VOPP1, RNF32, SRGAP1, PITPNC1, ZXDC, ZBTB20, TMEM170A, FILIP1L, TMEM216, GAPVD1, NTN4, MARCHF8, EXT1, RRAS2, TIAM1, EVI5L, FBXO7, MCC, SSBP3, ST3GAL4, RNF213, VGLL4, ZDHHC2
